Paper: PMC9374692
Source: Rummagene, which extracts columns of genes from supplementary tables. Genes are given as human symbols even where the study used another organism, and not in the table's order.

Column: 41598_2022_18044_MOESM17_ESM.xlsx-Sheet1-Supplementary_Table_8_PCR_experimental_data; 41598_2022_Article_18044.nxml--Gene
Caption: genes are visualized in Fig. 6A–E (PCR experimental data is shown in Supplementary Table **8**)  Supplementary Information 17
Genes (5): NGB ANGPTL7 ALB GAPDH IL6

Column: 41598_2022_Article_18044.nxml--Gene_name
Caption: cluster C1 had longer OS (log-rank, P = 0.0045) than that in the cluster C**2**  19 ferroptosis-related genes abnormally expressed in BCTFTFR2CDO1AKR1C1AKR1C2TP63ENPP2CA9PTGS2MT3ALBANGPTL7BLOC1S5-TXNDC5IL6CXCL2IL33HBA1PLIN4NGB
Genes (18): ENPP2 NGB IL6 TF TP63 HBA1 ALB PTGS2 MT3 TFR2 AKR1C2 CDO1 ANGPTL7 CA9 AKR1C1 IL33 CXCL2 PLIN4

Column: 41598_2022_18044_MOESM11_ESM.xlsx-Sheet1-Unnamed_1
Caption: of R software was used to normalize the original data of gene expression. The **2**  Supplementary Information 11
Genes (40): TP53 DUOX1 NOX1 SLC38A1 KRAS G6PD ALOX12B CS SCP2 DUOX2 SLC1A5 LPCAT3 KEAP1 NOX3 GOT1 IREB2 ALOX15 NRAS ALOX5 FLT3 TFRC VDAC2 ALOX12 ACSF2 EMC2 HMOX1 ATG5 TF TFR2 NOX4 ACSL4 CYBB NOX5 ATG7 HRAS RPL8 PIK3CA NCOA4 PGD GLS2

Column: 41598_2022_18044_MOESM11_ESM.xlsx-Sheet1-Unnamed_3
Caption: of R software was used to normalize the original data of gene expression. The **2**  Supplementary Information 11
Genes (40): ATG13 ATG3 ACVR1B ULK1 BECN1 MAPK9 PHKG2 SAT1 PRKAA1 MAPK14 MYB MAPK1 EGFR ALOX15B MAPK3 SOCS1 ZEB1 ALOXE3 WIPI2 CHAC1 ELAVL1 WIPI1 TGFBR1 BAP1 ULK2 ABCC1 MAP1LC3A MAPK8 CDKN2A PEBP1 PRKAA2 BID SNX4 ATG16L1 GABARAPL2 GABARAPL1 ATG4D CDO1 ACO1 DPP4

Column: 41598_2022_18044_MOESM11_ESM.xlsx-Sheet1-Unnamed_5
Caption: of R software was used to normalize the original data of gene expression. The **2**  Supplementary Information 11
Genes (39): GPX4 FTH1 MT1G SIRT1 ATF3 MIOX PANX1 EGLN2 MTDH NFE2L2 AKR1C1 DNAJB6 HSF1 GCLC TNFAIP3 AKR1C3 SQSTM1 LONP1 AKR1C2 HIF1A TLR4 NQO1 SLC3A2 LPIN1 HILPDA EPAS1 ATM YY1AP1 HSPB1 BACH1 RB1 IFNG HMGB1 FBXW7 SLC7A11 SLC40A1 ANO6 MUC1 IDH1

Column: 41598_2022_18044_MOESM11_ESM.xlsx-Sheet1-Unnamed_7
Caption: of R software was used to normalize the original data of gene expression. The **2**  Supplementary Information 11
Genes (39): TMBIM4 CHMP5 CAV1 NFS1 JUN PML MTOR SRC CHMP6 STAT3 FTMT PROM2 AIFM2 CA9 ENPP2 ZFP36 ACSL3 LAMP2 CBS HSPA5 HELLS PRDX6 BMAL1 OTUB1 ATF4 CISD1 NF2 SCD CDKN1A CISD2 CD44 FH BRD4 TP63 SESN2 FANCD2 FADS2 PLIN2 ISCU

Column: 41598_2022_18044_MOESM11_ESM.xlsx-Sheet1-Unnamed_9
Caption: of R software was used to normalize the original data of gene expression. The **2**  Supplementary Information 11
Genes (39): GPX2 ARRDC3 UBC KLHL24 NCF2 ALB LURAP1L TUBE1 ZNF419 TXNIP RGS4 MT3 JDP2 TRIB3 VEGFA PTGS2 HERPUD1 ANGPTL7 GPT2 VLDLR OXSR1 ATP6V1G2 BNIP3 GCH1 DUSP1 ASNS GDF15 TXNRD1 DDIT3 NOS2 SRXN1 SLC7A5 TSC22D3 PCK2 SLC1A4 CEBPG PSAT1 DDIT4 ZFP69B

Column: 41598_2022_18044_MOESM11_ESM.xlsx-Sheet1-Unnamed_11
Caption: of R software was used to normalize the original data of gene expression. The **2**  Supplementary Information 11
Genes (38): RIPK1 RRM2 DRD5 SLC2A14 HBA1 EIF2S1 HSD17B11 HAMP AGPAT3 FTL HNF4A NNMT NGB CXCL2 EIF2AK4 SLC2A3 SLC2A1 DRD4 AURKA STMN1 SP1 SLC2A6 PRDX1 GABPB1 HIC1 STEAP3 IL6 IL33 PLIN4 SLC2A8 SLC2A12 YWHAE TFAP2C MAFG RELA CAPG SETD1B MAP3K5
